Paper: PMC7809681
Gene lists read by software from the paper's tables and supplementary files (Rummagene). Names were converted to human gene symbols, whatever the organism studied; row order is not kept.

Column: WJCC-9-190.nxml--Hormone
Caption: Examination of pituitary function revealed low serum levels of gonadotropin and sex hormones (Table **1**)  Basic preoperative and postoperative endocrinology evaluationTSHT4T3FSHLHGHPRL24-h urine outputFree cortisol (8:00 am)
Genes (5): BRD2, CD4, PLOD1, PRL, SLC25A5
